Source: Rummagene, which extracts columns of genes from supplementary tables. Genes are given as human symbols even where the study used another organism, and not in the table's order.

Genes (12): ANXA8L1, MMP1, LCP1, SERPINB2, CCBE1, MPZL2, CRISPLD2, CHRDL1, HAS2, EHF, TENM2, SPANXB1
Column: v1.xml-Table_2-Gene

Paper: PMC3404816
